Gene lists read by software from the paper's tables and supplementary files (Rummagene). Names were converted to human gene symbols, whatever the organism studied; row order is not kept.

Genes (14): ABCG2, CAPN9, CLPS, CTRB1, CTRB2, CYP2A13, CYP2B6, PGA3, PLS1, PNLIP, SLC22A2, UCN3, UGT1A8, VIL1
Column: abd2274.nxml--Gene_symbol
Caption: encoding two proteins associated with intestinal microvilli morphology, which could influence intestinal surface area (**Table 4**)  REGs involved in digestion and xenobiotic metabolismPNLIPCLPSUCN3CAPN9CTRB1CTRB2PGA3VIL1PLS1CYP2B6CYP2A13SLC22A2ABCG2UGT1A8

Paper: PMC8064638
